Paper: PMC3358663
Gene lists read by software from the paper's tables and supplementary files (Rummagene). Names were converted to human gene symbols, whatever the organism studied; row order is not kept.

Column: 1471-2105-13-S5-S2.nxml--Gene
Caption: are summarized in Table 2, while the details are presented in Supplementary Tables S.2, S.**3**  Running times of PIntron and Exogean on the 26 "critical" genesACTBALBANKS1BANXA1ATP1A1ATP5A1CDH13CNTNAP2CTNNA2CUGBP2DAB1DLG2DMDENO1FGGFHIT (†)GAPDHHINT1HSP90AA1HSPA8KCNIP4MBPNCAM1RPL3TBC1D22ATTNTotal
Genes (25): ACTB, ALB, ANKS1B, ANXA1, ATP1A1, ATP5F1A, CDH13, CELF2, CNTNAP2, CTNNA2, DAB1, DLG2, DMD, ENO1, FGG, GAPDH, HINT1, HSP90AA1, HSPA8, KCNIP4, MBP, NCAM1, RPL3, TBC1D22A, TTN
